Paper: PMC2726757
Source: Rummagene, which extracts columns of genes from supplementary tables. Genes are given as human symbols even where the study used another organism, and not in the table's order.

Column: v1.xml-Table_2-Gene
Genes (21): SORCS1, PSEN1, SORL1, CHRNB2, TFAM, PGBD1, TNK1, PCK1, GALP, ACE, DAPK1, TOMM40, MTHFR, MAPT, IL1B, MYH13, CH25H, APOE, PRNP, BDNF, TF
